Gene lists read by software from the paper's tables and supplementary files (Rummagene). Names were converted to human gene symbols, whatever the organism studied; row order is not kept.

Genes (130): ADAMTS6 ALG11 APBB1 APC APH1B ARK2C ARRDC3 ATP5F1A ATP7B C18orf54 CCDC68 CDC37L1 CDC42SE2 CELF4 CENPK CERT1 CKAP2 CKMT2 CPLX4 CTIF DAB2 DCAF12 DCC DEPDC1B DIRAS2 DOT1L DUT ELAC1 ERBIN ERVFRD-1 FAM169A FAM219A FECH FEM1C FER FST GNAQ GOLPH3L GRPR HAUS6 HCN1 HINT1 HMGCS1 HNRNPK HOMER1 HOOK3 IER3IP1 ISCA1 JMY KCMF1 KCNN2 KIF2A LIPG LMAN1 MALT1 MAP1B MAP3K1 MAPK4 MBD2 ME2 MEX3C MIER3 NARS1 NCBP1 NEDD4L NEK3 NEK5 NFIL3 NIPBL NTRK2 NYNRIN ONECUT2 PAIP1 PCGF3 PIAS2 PIK3C3 PLIN2 PMAIP1 PPWD1 PSIP1 RAB27B RASA1 RFX3 RICTOR RIN2 RIT2 RNF38 RPL17 SCAMP1 SEC11C SETBP1 SKOR2 SLC1A3 SMAD2 SMAD4 SMAD7 SMIM5 SNX18 SNX2 SPMIP6 SREK1 ST8SIA3 SUB1 SYT4 TCF4 TENT2 THSD1 TLN1 TMED7 TMEM272 TNPO1 TPM2 UBAP1 UBAP2 UBE2R2 UBQLN1 UHRF2 VCP VLDLR VPS36 WASHC3 WDR7 ZBTB35 ZBTB7C ZFAND5 ZFR ZNF366 ZNF462 ZNF532 ZSWIM6
Column: 41598_2025_88216_MOESM1_ESM.docx-3-Gene

Genes (31): ARHGEF26 CCDC125 DEPDC5 DHX36 E2F6 EXOC4 GATA3 GREB1 HMGA2 HNF1A IPO11 KLHL22 MED15 MME MSH3 MSRB3 NIPBL OTUD7A PAIP1 RASGRF2 RNF144B RNF180 SBF2 SSBP2 TBK1 TEK TMEM132C TMEM132D XPOT YWHAH ZFYVE16
Column: 41598_2025_88216_MOESM1_ESM.docx-5-Gene_Name

Genes (65): ADAMTS6 APBA1 APC APH1B ARRDC3 ATP7B C18orf54 CCDC68 CDC37L1 CELF4 CHD1 CTIF DAB2 DCAF1 DCAF12 DCC DOT1L DUT DYNAP ELAC1 ERVFRD-1 FER GRP HCN1 HINT1 HMGCS1 HOOK3 ISCA1 JMY KIF2A LIPG LMAN1 MALT1 MAP1B MAPK4 MIER3 NARS1 NCBP1 NEK3 NIPBL NTRK2 NYNRIN ONECUT2 PAIP1 PARP8 PLIN2 PPWD1 RASA1 RAX RICTOR RNASEH2A RNF38 SMAD7 SPMIP6 TENT2 THSD1 UBAP2 UBQLN1 VLDLR WASHC3 WDR7 ZBTB35 ZBTB7C ZFR ZSWIM6
Column: 41598_2025_88216_MOESM1_ESM.docx-6-Gene

Paper: PMC11790892
